Paper: PMC12403584 (part 5 of 9)
Gene lists read by software from the paper's tables and supplementary files (Rummagene). Names were converted to human gene symbols, whatever the organism studied; row order is not kept.

Column: 12915_2025_2390_MOESM14_ESM.xlsx-Sheet1-Supplementary_Table_S7_Source_data_of_the_marker_genes_of_five_dendritic_cell_subtypes_in_Fig_4b
Genes (2304): PRKCH, USO1, IWS1, ARHGAP31, ADGRL4, SLC15A3, DBI, TNS2, RPL13A, SURF6, SERPINB1, TMEM248, ANXA11, HADHB, FERMT3, RNPS1, SLC49A3, HMGN5, PDCD5, MRC1, CREM, TCERG1, ATP6AP1, PRDX3, UBB, HNRNPAB, HSP90B1, IL6ST, SNX8, PLPP3, IVNS1ABP, ABCC9, RPS13, PNP, NDUFV2, GTF2I, PIM3, KIF14, ZNF207, XRCC6, RPS12, RILPL2, ADGRE5, MYLIP, DDOST, NCBP3, OSBPL8, RACK1, DOCK8, IL1A, DDX42, COPB1, BUB3, BLVRB, CCL14, GSAP, CSRP2, MRPL3, LAMB2, HMMR, KIF5B, CALM3, TMIGD3, SERBP1, ELF1, FKBP9, SMAD1, CENPF, TBCB, NBR1, GMPS, LCK, MARCKS, IFI6, RGS1, RPS27, ERRFI1, CNTLN, LSAMP, KITLG, EVI2B, RPL8, LMNA, TAGLN2, DAB2, SMC2, ILF3, PCMT1, CCT3, SPTBN1, CALD1, NDEL1, ATP5MK, CAT, ZBTB20, STOM, ARHGDIB, TM9SF2, PSMB6, ORC1, MDK, RABEP1, SDCBP, ANO6, H2AZ1, CDC27, NDUFA12, RAP1B, EMD, ATF6, KDM5B, ARHGAP30, LXN, TOMM20, NME1, DNAJB9, EIF4A2, ACP5, SESN1, ATP5MG, LUZP1, CORO1A, PTGR1, LRRC32, PACSIN2, RASSF2, APLP2, S100A11, IMPDH2, GNG2, FKBP15, TCF3, SH3BGRL, TRAIP, PCLAF, CADM1, CASP8AP2, CYFIP1, GNPTAB, VAT1, INSIG1, FTH1, PHAX, CYBRD1, RPS21, UBE2C, IL1R2, TPT1, CKAP5, TRMT112, LAT2, LANCL1, AP2M1, PAXBP1, PHYH, TPX2, FGL2, RGL1, RPS29, ALDOA, CERT1, DCN, ZC3H7A, IPO5, SASS6, ARMCX3, GMFG, RALY, VPS4B, FOLR2, COL5A2, RCC2, THOC2, SLC35F4, MTCH1, RHOJ, ATP6V0C, CBFB, AAK1, VBP1, ARHGAP29, SNRPG, IL33, STK4, RALA, B3GLCT, PRC1, LBR, MAN2A2, RBM18, IER5L, H3-3A, SEPHS1, PREX1, PKP4, PEPD, RPS23, CCDC80, WEE1, MACROH2A1, LARP1, PAN3, SNX5, COX17, DDX21, ANP32A, TNFSF10, CFDP1, RAB1A, HNRNPM, PCM1, MXD4, DDIT3, CHMP2A, CSF1, LRP6, IMMP2L, CD80, CRELD2, VDAC1, AP2A2, MAP2K3, KDM7A, SQLE, PGM2, RHOA, YWHAB, CAPN2, CORO1B, STT3B, AHSA1, HNRNPD, SKA1, LGALS8, KPNB1, DDX23, MEOX1, CRK, RIT1, EPAS1, AKT3, SASH1, SAP25, NCAPG, ARRDC2, CCT6A, RPL28, NPM1, GABARAPL2, KHDRBS1, RND1, ENOPH1, LMO2, GPC3, ALDH9A1, RPL17, CSGALNACT2, LMAN1, PRDX6, ABR, GLRX3, LAMP2, GNB2, P2RY12, C3AR1, HMGB2, RPS16, EMP1, DUT, AHCYL1, SMCHD1, PEBP1, ETV1, HPGD, NUS1, RPL23, JMJD1C, BCAP31, EEF1A1, SCARB2, PRDX2, SP3, FANCD2, BORCS7, SLC1A5, CNOT2, APOA1, COLGALT1, SIK1, RNF125, LAMB1, SNX1, OAS1, PSMD12, GOLIM4, GSTO1, SNRPD2, SELENOW, IDH1, ARID5A, AQP1, PPA1, RBM8A, WDR74, STIL, MECOM, ABLIM1, ADM, PTPN2, UVRAG, XTBD1, LYL1, EPS8, JUN, BAZ1B, CENPA, DUSP1, CMC2, ARF1, COPZ1, BIRC3, SKAP2, CXXC1, NDUFB11, ATP5PD, CAPRIN1, CSRNP1, UBC, NEDD9, HNRNPK, THOC1, PTPN12, CDK4, ARRB1, PFDN2, CTSV, NFKB2, SKIL, NUP85, NSMCE2, GNA12, RPL11, TNFAIP3, GPD1L, ELOC, PSMB8, SMC4, PDIA6, GIMAP6, LRRC45, PLEKHB2, ARIH1, RBBP4, SAE1, RNASEK, GLUD1, SLC25A4, F13A1, RPS14, RPLP2, GABARAP, SMARCA4, IGSF6, ZBTB16, CAPZB, CDCA8, CSNK2A1, RPL34, RSRC1, SH3RF2, FRMD4B, MRPL14, LCP2, RPS25, CCT8, SLC39A7, PLEK, UBR5, KTN1, NCK2, RAP2A, POLR2E, NAP1L4, KCTD12, APMAP, HEXA, COPB2, RPL37, ID3, CTSS, PYURF, NCF4, PDCD4, ALOX5AP, DHX9, STK17A, PDE4D, PRR13, PRDX1, ENPP2, LSG1, GIT2, SOD2, COTL1, YWHAE, ESAM, VRK2, PRPF3, ATXN7L3B, WASF2, MYL6, CD40, GUCY1A1, INPP5D, SWAP70, GLUL, ENO1, CIAO2A, ZBTB38, EPB41L3, GRAMD2B, SYS1, PPP2R2A, IL1B, CD46, PSIP1, RAD50, HIRIP3, CUX1, IMMT, HYAL2, CLIC2, ITSN1, MCM5, HSBP1, CIP2A, BRD2, ACTG1, CCT5, MYCBP, COPS3, CEP85L, RASA1, TOP2A, CLIC1, CKAP2L, COL21A1, OGA, PLAUR, PPT1, ENG, CCT7, COPS6, ATP8B1, GRK5, SMAP2, WWTR1, ERG, TANK, RPL39, DBF4, SNRPC, JADE1, ID2, FEN1, CRABP1, PSMB1, TMEM35B, FCER1G, TPD52, SERF2, LRRC43, TRIP10, FERMT2, ELOVL7, ADAP2, ARPC5L, IL2RG, INCENP, RBX1, PTPRE, BPTF, TIMCC, HNRNPUL2, SKP1, GLRX, DNMT1, PLEC, NHERF2, RASIP1, EXOC2, HNRNPA0, DEGS1, ZNF106, CEBPD, HNMT, SNAI1, THBS1, RAN, CAVIN3, RFC1, CAV1, PCDH17, PTBP1, RPS27A, ATP5PO, RPS6, SELPLG, MYLK, RAB7B, ANLN, BHLHE40, ADD3, MYH10, NSA2, SEL1L, DDX5, VDAC2, ARHGAP17, NUDT21, RPLP1, GAS6, ACER3, C2CD5, ARHGAP12, RHOC, MXD3, RGCC, SLC38A1, NRP2, SETD5, PTMS, G3BP1, DPT, CNDP2, TMED9, ATP5F1B, C1QA, C1R, SND1, CEP295, SLC4A7, HUWE1, PUM2, PSMA3, ADGRF5, EBF1, ATXN10, PIM1, NUAK1, JAG1, SLC39A1, RASSF4, LAMP1, HAUS6, ATP5MC2, PXDC1, ILK, B3GALNT1, BMP2K, PRIM1, RBM5, NCAPG2, RPL19, EHD4, NDUFB5, RPL4, EPS15, PLEKHA2, RALB, EWSR1, CSF1R, RAB13, RPS8, MPP1, PKM, PTPN13, FKBP11, HNRNPA3, ANP32B, RPL7, GAA, FLI1, HIPK3, IQGAP2, ENPP4, RPLP0, RPS4X, SRSF10, PCNP, TCEA1, XBP1, DOCK11, ATP6V1B2, CKAP2, POLR2G, TLR6, SPP1, NECAP2, PABIR2, DDT, CDKN2C, MAPK9, CLTA, RPS17, POLR2A, ING1, CYLD, TAOK1, MRPS6, SMARCA2, AHI1, SHROOM4, PSMC3, DYNLL1, CYBB, PLVAP, LDHA, N4BP1, MCM7, ATP5IF1, KARS1, AGTRAP, ANXA2, MOB1A, SGK1, NEK2, POLDIP2, RFC2, RPS15A, MYDGF, CWF19L2, SRPK1, PSMA7, SNRPE, ACSL4, RESF1, RRM1, TET2, ETFDH, PTGES3, LAMTOR3, SLC71A1, RRAGC, GPD1, COL19A1, MPHOSPH8, CD52, RPL35A, SKA3, GRN, PIK3R1, RBMX, TNFSF9, GNG11, SLC25A6, SMG1, JPT1, DENND5A, CD63, RNF4, GADD45B, SYNGR2, TPI1, HLTF, UBAC2, MCM2, C1QB, ARL15, PECR, PLTP, RAD51, ITPR2, SHTN1, TUBB, FILIP1, SNRPD3, HACD4, HSPA4, SSRP1, SOAT1, NKG7, DAD1, HNRNPA1, CNOT6, SLA, DPM3, MYH9, BCAP29, DYRK2, ZFP36, CFP, GLMP, ATAD5, RPL12, PARP1, ACTB, TCN2, PSMD1, ING2, SLC2A3, VASP, ARPC1B, MAP4K4, CENPC, CCN1, RPSA, MRTFB, ATP2B1, CD300C, CXCL8, IGF2, SLC43A2, DNAJB4, GNB4, PRNP, SLC75A1, LY6E, FLNB, LARS1, DNAJC9, G2E3, GLS, HFE, ATP5F1A, FXYD6, TENT2, RBM42, RSRC2, IFITM1, RASA2, MCM6, GRK6, SGO2, HACD3, LMAN2, PRDX5, YWHAH, PTPRB, TFEC, OPTN, IRS2, RRBP1, CDH5, ST8SIA4, BFAR, HSPG2, RPL22, SNX4, ARPC1A, TMSB10, FHIP1B, PSMB4, XPO1, TSPAN11, GFOD2, RPL23A, VIM, MYADM, ATF4, VAMP3, P4HB, NCOA4, DIAPH3, SBDS, NUP155, PLEKHO1, IRF5, HMCES, PDK4, HERPUD1, MLEC, S100A10, ICMT, EIF1, GYPC, PLK2, KDM6B, RASSF5, NECTIN2, TXN, DYNC1I2, ITGA5, SERTAD1, CYTH1, NCAPD2, LMNB1, DYRK3, KNSTRN, RANGAP1, TUBA1B, CCNI, FUS, GALNT2, CAPG, PPP4R3A, STX12, LY96, TRIM28, CHP2, CAND1, SUPT6H, PHACTR1, DUSP2, TUBB4B, RALBP1, SUMO2, PARP2, COPS9, CIC, TACC1, IER5, DSE, TXNRD1, CDCA5, DDX27, FUBP1, TPM4, SMIM15, CXCL12, CENPK, ITGB1, RASSF3, FCHO2, MTAP, FCHSD2, FXYD5, PDAP1, HIPK1, ANAPC11, TM4SF1, RNPEP, SUPT4H1, MKI67, RNF19B, RPL27, HMGN1, CTNNAL1, LY86, SKA2, NDUFB3, EEF1AKMT2, CYCS, SSNA1, FAM111B, IER2, MAGT1, TK1, ARHGAP18, TAF15, CIT, PITPNC1, CTSC, PFN1, COQ10B, CCNB1, LYN, TOMM40, SELL, TUBB6, HNRNPH1, PDE4B, PSME1, ECSCR, TMEM106A, MRPL24, TCP1, RBBP7, MIDN, RASAL2, SPRED1, RGS10, PALD1, PBX3, CCL8, UACA, ABCA1, MAGI1, MYOF, SYNE2, SLC25A36, TNPO1, B2M, STX11, PIK3C2A, NAMPT, FNIP1, AFDN, CCL5, ARSB, IFIH1, PA2G4, HBEGF, NDUFB6, PHIP, CREG1, UBN1, JARID2, DCP2, TSC22D1, ARHGAP5, VAMP8, BLM, AEBP2, EMP2, NIBAN1, ESPL1, FNBP4, PMPCB, ICAM1, GM2A, NAA50, MARK3, EIF3E, TGFBI, NINJ1, SUZ12, ITGB7, NAP1L1, TRPM7, FOSB, NEDD1, CD14, GINS1, SF3B5, TLN2, GADD45G, TYROBP, ARF4, CENPI, FIS1, PDIA3, STAB1, SORBS3, LRP1, CTSA, NREP, PECAM1, DDAH2, TOB1, GNPDA2, GABARAPL1, CLEC3B, ZNFX1, FLNA, MSR1, GNG10, WDR11, NAA20, SHB, PDLIM1, BZW1, COX7A2, SH3BP5, LPAR6, SPAG9, CEP290, MELK, ERF, ARMC10, RPS10, RPL10, SLC7A11, MSH2, SDHB, NR4A3, HMGN2, CERS2, SF3B3, ATP5PF, MAP1LC3B, HAUS3, TSPAN13, RPL35, RAB8A, GNAI2, TRIP13, APOLD1, MSN, TNIP1, KLHL5, SLC8B1, VAV1, CCNF, TM2D2, C2CD4B, TRIB1, MSH6, IRF1, FDPS, MCM4, RGS2, NME3, CAVIN1, KDR, SHCBP1, RPL21, LGALS3, FGFR1, SMC3, MESD, PDIA4, EIF3I, DIAPH1, ACP1, ACAP2, OGFOD3, CCT2, NCKAP1, NUFIP2, SLC40A1, IFNGR2, RPL41, HMGB3, MAP3K2, RANBP1, MIF, FMNL1, HTRA1, YKT6, CENPH, FLT1, TXN2, CD47, LSM6, PDLIM5, EMILIN2, NRF1, MGST1, TCF4, RPL22L1, PLOD1, LYAR, PER1, LAPTM5, SYNCRIP, DKK2, YME1L1, FAU, NACA, HERC6, SRRT, DTYMK, RAPGEF3, GNA13, NASP, STX7, ABHD12, MYC, MAFF, EFNA1, YAF2, ANAPC16, RAD21, ARL1, PLCL2, TTC1, PRELID1, RCC1, SNX6, LDHB, NPTN, EXOC1, HDGF, NOP58, NRP1, LGMN, LCP1, MCM3, CDC20, ZSWIM6, DEK, SENP6, GATA2, TPM3, CCND3, PDZD2, VAV3, GCNT1, PTGER4, STAT3, ZFAND6, PSMD2, CACYBP, CCR7, KLF3, TMEM254, TCF19, CHCHD2, RAD51AP1, RPL15, KNTC1, CDK19, RPL26, STMN1, HELLS, GTSE1, CTSH, NCOA7, CCL2, SPAG1, SREK1, SMARCC1, SRI, SNTB2, NR3C1, PSMB5, S100A6, CD2AP, CNKSR3, ZC3H10, COMT, LYVE1, STRAP, PLXND1, SPAG5, CD151, AZIN1, CCDC167, STK10, NUP107, PRDX4, MORF4L1, SPRY1, EEF2, CLEC2D, RPS24, ZCCHC17, PAM, REXO5, SPNS2, MS4A2, ATP13A3, JAK1, TRAPPC3, TOM1, GCH1, ITM2A, NADK, FOXRED2, RYBP, DNAJB12, SCARB1, CCDC34, CD86, ARSA, PEA15, RASSF1, CD44, FRMD4A, CDK5RAP2, RAC2, LAMC1, IFT20, EIF2S1, GATM, TRIM59, BAZ1A, AP2S1, CLK1, HEXB, UCHL5, SCARF1, RND3, SFMBT1, TOPBP1, ERH, DONSON, POLR1D, GJA1, RPL36AL, SMC6, UBE2E3, SYPL1, UGCG, MRPL30, MPHOSPH9, UCHL3, NUCKS1, RBBP6, ENY2, CTSL, ATRX, UBR7, COL18A1, EZH2, CNN3, SF3B2, ROCK1, DCK, PLD4, ADORA2A, ASF1B, USP47, FOSL2, CRYBG1, RASA4B, PDHB, SIGLEC14, NFKBIZ, RPS3, MAFB, ALCAM, FKBP1A, PUF60, CEP55, NENF, NOTCH2, MAPKAPK2, GPR183, FAM185A, XPO5, BCL2L11, MS4A7, CSTB, CHD1, BRD7, S1PR1, LSP1, PCNA, NDUFS6, IER3, PPP1R12A, CYYR1, ASPM, CANX, PHLDA1, RLIM, NDUFAB1, CKS2, GPR137B, PTPRC, RAB3IL1, ITPR1, PLP2, RBMS1, PLAU, ILF2, CFLAR, PPIB, DNAJA1, RNASET2, STK17B, YBX3, CD200R1, FAM110D, GPBP1, CST3, NCAPD3, ATP5MC1, ZC3H12C, VPS35, BANK1, DUSP11, DPY19L3, NUTF2, ST13, GALM, C5AR1, MARCKSL1, OGT, RPL36A, MYCT1, NOLC1, MAF1, ARRB2, STX16, UBE2I, IPCEF1, SUN2, PDIA5, LLPH, TM9SF1, COL3A1, EGR1, RP2, CD68, ADAMTS4, SNRNP200, CNOT9, LSM8, ITGB5, DHFR, EIF4E2, COMMD1, HDGFL2, ALDH7A1, IRF8, ACADM, PNRC2, SNAPC1, TMEM144, ACOX1, ZFHX3, TBL1XR1, DHRS7, MMRN2, TBC1D8, PSMB2, ATP5MC3, CBX5, ATAD2, SEM1, TAX1BP3, SNX31, PTGS2, PLPP1, PGK1, TPP1, SLC25A5, APBB1IP, SNX9, VRK1, DDX17, MCTP1, GFPT1, SMARCB1, E2F8, ITM2B, IRAK2, ADGRG1, HNRNPUL1, LIMS2, ZNF367, ZMIZ1, JUNB, NPC2, SLK, NDUFA5, POFUT1, FOXP1, BRI3, AGPS, HNRNPC, NUDC, MRPL40, JOSD1, CDV3, SOD1, PLK4, LEO1, RPS3A, BLTP1, MAT2B, VEGFA, ITGA4, STAG2, RACGAP1, S100B, CCNG1, SRBD1, NOSTRIN, ODF2, RAI14, APC, ECM1, SELENOP, KPNA2, BRCA1, VPS26A, THOC7, ZFP36L1, NDUFA11, MICOS10, CNBP, NOP56, HMGA1, NDRG2, TOX4, HES1, ETFA, TOMM5, BTG3, MAPK6, CCNYL1, CD36, EEF1B2, YBX1, EPRS1, TMEM59, CLTC, YEATS4, PPIG, CASP7, BCL2A1, UHRF1, SMIM10L1, ERBIN, CHAF1A, DHCR24, BTBD10, NR4A2, RPL24, DOT1L, MEIOB, CCNA2, FAM91A1, DRAP1, POLR1F, RIF1, UBE2T, COX6B1, EDEM1, MYO9B, STK38L, MRPL23, NEDD8, IFNAR1, CALCOCO2, PHF5A, SFPQ, CCPG1, IGF2BP3, EMP3, NUP88, PICALM, CD164, ALG10, BNIP2, EBI3, RPL27A, NPR1, LGALS1, ARHGEF12, ADH5, GBA1, PRCP, CYTIP, NMI, RSF1, HMOX1, FAM114A1, TIMM13, DLGAP5, BANF1, PKN2, LIMA1, CDCA3, RPS2, PTAFR, CMKLR1, MS4A4A, TBC1D9B, DAZAP2, PKIB, CDH13, SUCLG2, LONP1, VPS36, MGLL, CYBA, SPCS3, RPS27L, ARL6IP1, SRSF5, CEP192, EIF4A1, DNASE2, ATP5F1D, NFE2L2, DUSP6, TMX1, REL, TRPV2, DENND4A, HSDL2, TBC1D9, ATG3, COL14A1, ZMAT2, CDC42EP5, IGFBP7, IFRD1, USP1, MAOA, BIRC5, PLXNC1, NSD2, HSD11B1, RALGDS, JAM2, DHRS9, SNRPA1, LMCD1, RPL29, CDCA2, EIF4G1, OTUD1, JAK2, TPR, PROS1, VCAN, CDC42BPA, TAF1D, NDUFA1, TACC3, RAMP3, HNRNPA2B1, KIF2A, RAB3GAP1, SLC44A2, SPINT2, CYSLTR2, IL6, CCDC152, UBE2S, ARL5A, TIFA, ADAMTS1, BUB1B, KCTD9, KIF23, PITPNB, PPM1G, ATP1A1, RPL37A, ALYREF, CAPZA2, NDUFB1, MAP7D1, SVIL, FAM20A, CKS1B, SMC1A, MILR1, MTF2, CD9, SBNO2, COL12A1, LSM3, C1QC, RCN1, BSG, RSRP1, HADH, PPIH, CCDC50, CLIC5, TEX14, SNAP23, CD74, CNIH1, IPO11, NFIB, FBXO11, SF3A3, RPS15, NME2, HOXB7, CLIC4, CRIP2, SCPEP1, EMC6, NUB1, PSMB7, NUF2, B3GNT2, VPS13C, PTTG1, TBC1D1, AP1S2, CSPP1, UBE2V1, CBX1, CLNS1A, GPAA1, ATP6V0B, SYNJ1, RUVBL1, ZMYND11, SPART, CMTM7, ARHGDIA, ARAP3, CCDC88A, ARID3A, PHB1, RPA1, NDE1, PTPRJ, CDCA7L, LMNB2, SELE, SNRPD1, NPL, EIF5A, MBP, KIF20B, WDHD1, IFI30, MRPL13, EGR2, FGD2, ATF7IP, ANKHD1, IFNGR1, NFKB1, LACC1, NNT, NDUFS5, ELAVL1, ACTN1, ATIC, WASHC4, ARHGEF3, TSPAN3, UBXN4, RPS19, VSIG4, SPTSSA, TP53BP2, KIF18B, KIFC1, SRP72, ZC3H13, NUP133, KHSRP, ANKRD17, MXD1, TAPT1, VSIR, CRIM1, EIF4G3, A4GALT, PLK1, TAMALIN, SET, AREG, EGFL7, KIF4A, PLEKHF2, OS9, PALM2AKAP2, LIPA, BCAM, LSM5, YTHDC1, OARD1, DLL4, GADD45A, PRSS23, RPL31, CDC50A, RFC3, B4GALT1, WBP11, KRTCAP2, PHLDA2, HGSNAT, GGA2, FNBP1, RENBP, VDAC3, TRIO, NFE2L1, TMEM230, RAB10, XRCC5, HAT1, CPAP, LSM4, GPN3, PPFIBP1, PELI1, FSTL1, MRPL18, CCDC93, ADD1, TBC1D12, CD59, CSF2RA, RPA3, RAPGEF6, MIS18BP1, ECT2, FBLN2, CXCL14, RPL3, NOL7, SNN, TGFB1, RBL1, MTCH2, FZD4, COX5B, EIF3K, NPDC1, CUL4B, SLCO2B1, KIAA1191, TTF2, RBBP8, IL4I1, ACTN4, CDC25C, MRAS, PPP2R5A, COL4A1, PPDPF, GIMAP4, SYBU, MAPRE1, DENR, MAN2B1, WSB1, TSPO, RBM6, ANXA1, PDE2A, HSPA5, KIF22, LPGAT1, PABPN1, KNL1, RPS5, ACTR2, SAT1, CTNNA1, PLAT, CFD, TNFRSF21, RCAN1, HDAC1, LRRCC1, SOCS3, POLR2K, PTPN11, CCNL1, PSAP, OSBPL1A, U2AF1, CENPN, CAMK2D, MAP3K21, SAFB2, FOLR1, PGAM1, DNAJB11, CALU, RNASEH2C, SUPT16H, ACTL6A, PTPN6, ATP5PB, SMARCA1, ETS1, CDC25B, GPR34, NFIL3, RPN2, RPL7A, CTCF, NOCT, KANK3, ETV3, WNK1, KIF11, SPR, CCNB2, FAM167B, LITAF, ESCO2, GNAS, EZR, CDKN3, RPS9, CHMP3, PTPRM, DRAM2, TNFRSF1B, MGST3, MAZ, CLEC1A, AIF1, CENPW, SNX2, GOLGA4, BCAS2, TSLIG3B, DPYSL3, POLR2F, TANC1, PTMA, ARL6IP6, MGAT4A, LRRFIP1, LAMA3, DDIT4, PMP22, MYBL2, CSNK1A1, BUB1, NDUFS7, NUP205, BRCA2, MAP3K8, NFKBIE, DDX3X, FAM107B, ARPC2, CALR, ITGB2, PLBD1, HNRNPDL, AURKB, TLR4, USP10, ATP6V1E1, PIGZ, RABGEF1, HIVEP2, ANTXR2, CRYL1, LYZ, KIF20A, CCR5, OXR1, COL4A2, DUSP5, RGL2, CMSS1, DSN1, ADAM8, NUP214, ATP6V0E1, MDFIC, CD83, WDR82, NCOR1, POLD3, PSMD14, JAML, OSBPL11, CEP78, NDUFB4, ZBTB10, IDH2, AK2, HINT1, PSME2, ATP6V0D1, PLCG2, SSBP1, SERPINH1, HNRNPR, FAM177A1, ERP29, TMOD3, HSP90AB1, ADAM9, CCAR1, FCGRT, ARHGAP11A, LAMTOR1, RARS1, MBD2, PDGFC, FKBP3, CLEC2B, FKBP5, BIN2, KLF2, UBXN1, SLTM, IL1R1, TMBIM6, TIMP3, CD300A, RPL32, MPC2, EIF4EBP2, TAP1, TTK, S100A4, PRRG4, UGP2, EIF2S2, GIMAP1, CEP44, MKNK2, CEP135, QSER1, PJA2, BTG2, SLC35F6, RPL13, CALM1, ZEB1, PHF3, TMEM37, THBD, PMAIP1, MMP14, CD93, CTSZ, LHFPL2, ZWILCH, PHLDB2, ACKR1, NUSAP1, CNIH4, USP48, RPS11, CDC45, FCGR3A, RNASEH2B, MYCBP2, CHEK2, DNTTIP1, SHMT1, PDS5B, TUBA1A, UQCR10, NTAN1, DERA, RAB5C, BTAF1, TIE1, OGFRL1, ODC1, FOS, CD163, SLC44A1, VMA21, KIF2C, CEMIP2, AHCY, TENT4A, TALDO1, RPA2, NDC80, SEC62, MAF, RAC1, CCND1, GOLGB1, AHNAK, CX3CR1, TENT5C, LIG1, APOBR, CEP128, VPS13A, SQSTM1, TMED4, UBA2, CAST, ADIRF, CALCRL, COL1A1, MTPN, MND1, ATP1B1, SERINC3, FABP5, POLE3, DNAJB6, RPS26, SPDL1, ATP2B4, ANKRD12, EVA1C, ATP5F1E, RRM2, SPTAN1, AP2B1, HSPA9, IFITM3, CLN5, XYLT1, RPL26L1, POLA1, NCAPH, PRDM1, BACH1, CDKN1A, STT3A, CD48, MTFR2, UBE2L3, FMO1, NFKBIA, BRD8, PLCB1, AKIRIN2, HOMER3, MEF2A, SDHC, ARL4A, STAT5B, HSPB1, DOCK2, KLF4, RFC4, MGAT4B, ATP5MF, RNF13, FNIP2, ABCC5, UBALD2, MRPS26, NIBAN2, PABPC1, IQSEC1, LYST, ICOSLG, ACTR3, PLCB2, SAMSN1, OAZ1, DDX50, FDFT1, CALM2, ISG15, SUCLG1, FLII, RHOQ, HAUS4, RPL30, SMARCA5, TM6SF1, SEC11A, PCNT, EIF3H, HEXIM1, CKAP4, ARF6, ZFYVE21, ELK3, GPX4, ATF3, SPCS2, RAD23B, HYCC1, CD320, PLS3, PODXL, PPP3CA, ECHS1, LSM7, TIMP1, GON7, NUMA1, PPIA, CHURC1, GIGYF2, CISD3, TSC22D3, SORBS2, APPL1, HADHA, POLE4, COLEC12, RPS7, TMEM258, NCKAP1L, ATP5ME, HMGN3, PIK3R5, TXNIP, CCDC18, RNF19A, STAM2, ARRDC3, HECA, GLIPR2, RPL18, RPL38, GNS, LRRC59, HP1BP3, RETSAT, AURKA, VWF, MATR3, SLC7A8, SLBP, BASP1, MDH2, RECQL, CSE1L, UBL3, SPC24, DNAJC8, PCBP1, SMARCE1, CTSD, GPCPD1, THRAP3, MERTK, ASAH1, DNM1, WIPF1, INSR, GPX1, RASD1, SRGN, RABGAP1, SLC38A2, CPSF2, SGO1, SELENOK, KLF7, LUC7L3, PBXIP1, UPF1, TRAFD1, ITPRID2, MYO1E, RGS16, EIF3G, MED4, HDAC2, SLC16A7, DYNLT1, ATP6AP2, OST4, AP3B1, CLEC14A, PKIG, GPI, EDEM2, MAGOHB, RAC3, NXT2, UBA52, CDK1, COL1A2, HSPA2, RUNX1, PLD3, ROBO4, ITIH5, TSPAN6, CD53, SFT2D1, DPP7, RPL14, BCR, DNA2, NDUFA2, BTG1, S100A13, NEK6, MCC, PPP1R10, RPL18A, SSB, RPL9, ID1, SPTY2D1, GGCT, CCL24, CCL4, ARL5B, PBK, PIK3CG, MRPL49, OTULINL, PTPN18, ECE1, PSMG2, ZFP36L2, UBE2D3, SRSF3, NDRG1, YWHAQ, PKD2, PFKFB3, B4GALT5, CTSB, RHOB, DOCK9, PTPRA, ANP32E, RALGAPA1, CSF2RB, TNFRSF1A, ETS2, AKR1B1, TIPARP, GALNT1, MYO1F, HPRT1, MRPS25, NDUFS4, PRKAR1A, COXFA4, RIN2, SLIRP, TSPAN7, ZFYVE16, SARNP, RPL5, POLH, EIF3F, RPS18, HMGB1, PAK1, IGF1, WDFY3, MAP3K20, SNX10, RAB14, FABP4, CDCA4, PARP11, CTTNBP2NL, OSTM1, RAMP2, KIF15, PSMA4, ANXA7, RPL6, ARID5B, RELL1, SNRPF, BLNK, MAD2L1, CXCL2, GGTA1, CAVIN2, VCAM1, NPEPL1, CCNG2, USP5, PRTFDC1, SCAMP2, RPS20, PALMD, GUSB, AP1B1, ALDH16A1, CCSER1, PCNX1, GAPDH, TTLL12, SNX3, KMT2E, HCLS1, ZGRF1, RPL36, RHNO1, HDAC7, FAM111A, RPS28, GNPDA1, PTN, NDUFS3, MORF4L2, HHEX, CEBPA, ITGA6, G3BP2, FSCN1, MTHFD1, SIVA1, CREB1, MEF2C, ACSF2, KLF10, DDX39A, SMS, MCM10, CLSPN, TERF1, ELL2, PSMC5, ABI1, LMO4, CENPE, RAB21, FTL, EMCN, CENPU, HSPD1, TJP1, SOX17, MAP4, SMIM3, CEP57, DAZAP1, EEA1, SPC25, KGD4, IL18, RGS19, ADAMTS9, ATP6V1G1, CTNNB1, VCP, MAGOH, COX6C, PSMA2, BIRC6, PTPN1, SLC25A3, LFNG, NDUFV3, ZBTB7A, ARID4B, PELO, BRD10, LIN54
